Paper: PMC12534274
Source: Rummagene, which extracts columns of genes from supplementary tables. Genes are given as human symbols even where the study used another organism, and not in the table's order.

Column: 383_2025_6208_MOESM1_ESM.docx-0-
Genes (19): FAU, HTR1E, PSMD1, RPS13, RPS15, RPS16, RPS17, RPS18, RPS19, RPS20, RPS21, RPS23, RPS24, RPS25, RPS26, RPS27, RPS28, RPS29, RPS5
